Gene lists read by software from the paper's tables and supplementary files (Rummagene). Names were converted to human gene symbols, whatever the organism studied; row order is not kept.

Genes (26): DUSP6, LGALS7, S100A10, KRT14, DSG3, H1-0, CA12, TIMP1, S100A2, SH3BGRL3, S100A14, GPNMB, KRT18, KRT17, LGALS7B, SDC1, FABP5, IGFBP6, SERPINB5, SPRR1B, KRT6A, SFN, ACKR3, CAPG, DUSP7, KRT16
Column: ppat.1009292.s003.xlsx-Sheet2-Unnamed_0
Caption: by cell type (basal, ciliated, and ionocytes), the majority were undefined (Fig 2B and **S1 Table**)  List of cell type-specific genes for each cluster from the UMAP in Fig 2B.Only cell types with at least 5 cell type-specific genes are shown.(XLSX)  Click here for additional data file

Genes (13): LOXL4, FGFBP1, ATP1B3, COL17A1, KRT15, KRT5, S100A10, WNT10A, CLDN1, GPNMB, FBLN1, KRT14, TP63
Column: ppat.1009292.s003.xlsx-Sheet2-Unnamed_1

Genes (130): PACRG, FAM229B, KIF9, TSPAN1, CAPS, ECRG4, DYNLT2B, CTSS, DNAAF11, CCDC33, LRRC46, IFT22, WDR54, H2AJ, C12orf75, TUBB4B, PSCA, TCTN1, CST6, DYNLL1, VWA3B, DYNLT1, ARLN, ENDOG, CFAP251, SCGB3A1, AKAP14, SLC34A2, SAA2, PPIL6, EZR, TSTD1, LRRC23, NQO1, MORN5, TMEM190, CIMIP1, ODAD4, AGR3, SPMIP6, ALDH3B1, CALM1, POLR2I, CRIP1, SMIM22, CARS1, DRC1, VCF2, CD59, MSMB, LYPD2, EFCAB10, SPAG6, DYNLT4, CAST, DMKN, HOATZ, FAM81B, DRC9, CIMAP3, IGFBP7, CD74, NME5, SNTN, CIB1, RPA3, DPCD, HMGN3, PPP1R7, PLAC8, TPPP3, UCP2, ARL3, TEKT1, SOD1, CIMAP1B, ANKRD66, MORN2, FAM216B, TMEM231, ENKUR, WDR38, PRDX5, STOML3, DNAI7, CAPSL, RUVBL2, PIGR, RRAD, DNAI4, CFAP90, STMND1, LRRC10B, BASP1, IFT57, CYSTM1, CIBAR2, RSPH1, RSPH4A, TUBA4B, CFAP95, TUBA1A, SPA17, LIAT1, MLF1, CETN2, PSENEN, CYP4B1, DNPH1, CFAP144, CCDC170, C11orf97, HIPK1, CTXN1, IFT43, UFC1, IK, PIERCE1, DRC2, B9D1, SRI, CKB, PRKAR1A, SPAG16, DYNLRB2, RUVBL1, TSPAN19, CFAP276, ROPN1L, ODAD2
Column: ppat.1009292.s003.xlsx-Sheet2-Unnamed_2

Genes (6): AQP3, CLCA2, CSTA, S100A8, KRT4, LY6D
Column: ppat.1009292.s003.xlsx-Sheet2-Unnamed_3

Genes (20): KRT7, LGALS7, IL1RN, PI3, SERPINB1, CEACAM6, H1-0, KRT16, CXCL8, S100A16, SLPI, S100A8, TMSB4X, TMEM45A, RARRES1, IGFBP5, SPRR1B, LGALS7B, CSTA, KRT18
Column: ppat.1009292.s003.xlsx-Sheet2-Unnamed_4

Genes (26): LYPD2, CAPN13, RARRES1, PI3, CP, CEACAM6, MUC5B, HLA-DRA, PRSS23, SLPI, SCGB1A1, SLC4A4, C3, CXCL1, CD74, MSMB, GABRP, TMEM45A, VMO1, CTSC, XBP1, TGM2, SCGB3A1, PIGR, IFITM1, IFITM3
Column: ppat.1009292.s003.xlsx-Sheet2-Unnamed_5

Genes (65): AHSA1, AGR3, ROPN1L, FAM229B, CETN2, IK, RSPH1, B3GNT7, TMEM190, CIMIP1, CAPSL, UCP2, DPCD, UFC1, CFAP276, TPPP3, HOATZ, CFAP95, SOD1, SRI, DYNLRB2, CFAP90, IGFBP7, TSPAN1, CIMAP3, PIERCE1, CFAP144, DYNLT2B, NQO1, SAA2, CIB1, PPIL6, CRIP1, SPMIP6, ECRG4, MLF1, FAM81B, SPA17, CYSTM1, DRC1, DNAI4, MORN2, FAM216B, CALM1, CIBAR2, CKB, PACRG, EZR, CIMAP1B, WDR54, HSP90AA1, CAPS, C12orf75, SMIM22, PLAAT3, PRDX5, HIPK1, PRKAR1A, CCDC170, ALDH3A1, AKAP14, CAST, PSCA, CTSS, PLAC8
Column: ppat.1009292.s003.xlsx-Sheet2-Unnamed_6

Genes (13): AMOTL2, BCL2, PPARGC1A, CXCL2, FOXP1, CXCL1, H3-3B, JADE1, KRT80, YTHDC1, MUC5B, TRIM8, SLC6A14
Column: ppat.1009292.s003.xlsx-Sheet2-Unnamed_7

Genes (88): CFAP95, UCP2, FOXJ1, CIMAP3, RUVBL1, DYNLL1, BTG3, RSPH1, CAPS, TM7SF3, DHFR, LRRC46, CIMIP1, PSIP1, AHSA1, MGMT, NME7, CTXN1, CCDC170, H1-2, CFAP276, UFC1, E2F7, SSB, AGR3, YWHAH, SPAG16, B9D1, TEKT1, LYZ, FAM81B, TMEM231, NME5, TUBB4B, CARHSP1, DPCD, KIF9, ENKUR, RANBP1, IFT22, MYCL, RSPH4A, CKB, CETN2, MORN2, LRWD1, CDC20B, SPA17, CIMAP1B, ISYNA1, POGLUT3, PLK4, FAM229B, DYNLT2B, TPPP3, LRRC23, TMEM106C, IFT57, CAPSL, POLR2I, CFAP251, RUVBL2, WDR54, CIBAR2, PSENEN, CFAP90, CFAP144, DRC9, CDKN2A, HOATZ, PSMC3, CHORDC1, PTGES3, STIL, HSP90AA1, IFT43, FOXN4, SPAG6, IK, NEK2, TUBA1A, CDK1, CCNO, LRRC26, ROPN1L, MLF1, AKAP14, PIERCE1
Column: ppat.1009292.s003.xlsx-Sheet2-Unnamed_8

Genes (86): TPD52, RASSF6, COX5B, CD9, THBS1, PRKAG2, CRYM, SEMA3C, APLP2, CDA, BSND, ANXA1, PPP1R12B, DHRS7, ANXA4, IGFBP5, ATP6V1C2, CELF2, ASCL3, DMRT2, NEURL1, ATP6V1A, CLCNKB, PLCG2, POSTN, PDE1C, ARL6IP5, KRT7, TRIM8, CFTR, BCL2, AKR1B1, KCNMA1, SNTB1, NEDD4L, MAF, SLC35F3, RARRES2, MYO6, PPP1R14B, STAP1, NREP, GOLM1, MPC1, KLHL23, KRT18, RALA, SC5D, NCALD, KRT8, PLCB4, DDAH2, IMPA2, MGAT5, STAC2, TWSG1, TBC1D4, ACSL1, SP110, ITPR2, SLC12A2, HES6, ATP7A, LIMA1, SEC11C, FOXI1, HILPDA, ATP6V0B, ST14, VEGFB, IQGAP2, TBC1D1, ATP6V0A4, SOX4, TMEM61, TFCP2L1, FOXP1, IRAG2, EFHD1, SORL1, EPCAM, HEPACAM2, CNN3, COX7B, ATP1A1, TPM1
Column: ppat.1009292.s003.xlsx-Sheet2-Unnamed_9

Genes (34): S100A2, ACKR3, PLP2, COL17A1, LGALS7B, S100A14, TP63, IGFBP6, KRT17, THBD, CLMB, ITGA6, CD109, CCND2, GPNMB, S100A10, DUSP7, CLDN1, TUBB6, DSG3, NOTCH1, KRT6A, FBLN1, SH3BGRL3, FGFBP1, DSC3, PPP1R13L, TIMP1, SERPINB5, IL20RB, CAPG, KRT5, KRT15, SFN
Column: ppat.1009292.s004.xlsx-Mock-Mock
Caption: individual samples to identify infected cell types and uninfected bystander cells (Fig 3A–3E and **S2 Table**)  List of cell type-specific genes for each cluster from the tSNE plots for all experimental conditions in Fig 3.Only cell types with at least 5 cell type-specific genes are shown.(XLSX)  Click here for additional data file

Genes (124): SCGB3A1, TSPAN1, HOATZ, CAPSL, RRAD, FAM81B, CYSTM1, PPIL6, PACRG, CEACAM6, SPMIP6, CST6, CFAP144, IFT43, MAPRE3, NQO1, CAST, ATF3, HMGN3, CD74, SNTN, UFC1, TPPP3, ALDH3A1, PRKAR1A, CP, MSMB, SCGB1A1, PLAAT3, WDR54, STMND1, IFT22, SLC34A2, C11orf97, MORN2, LXN, DYNLT2B, CFAP90, PRDX5, PLAAT4, RPA3, TEKT1, TCTN1, HIPK1, ROPN1L, CETN2, CIMAP3, MLF1, CTSS, HLA-DPA1, CRIP1, SPAG16, ALDH1A3, ECRG4, TMEM190, MORN5, B9D1, CCDC170, CXCL1, EZR, RSPH1, CYP4B1, CALM1, DYNLRB2, IFT57, UCP2, HLA-DRA, RUVBL1, CFAP95, NME7, STOML3, LRRC23, H2AJ, SLPI, HSP90AA1, CFAP276, ENKUR, CIBAR2, TSPAN19, FAM216B, WDR38, NME5, IGFBP7, LRRC46, CAPS, DNAAF11, DYNLL1, CIMIP1, AGR3, FAM229B, DYNLT1, SSB, SMIM22, MUC5B, IK, EFCAB10, LYPD2, RARRES1, SRI, DRC9, PSCA, PIERCE1, ALDH3B1, CD59, SPA17, SOD1, PIGR, TSTD1, PSENEN, GPX4, DNAI4, DPCD, CTXN1, SPAG6, DRC1, AKAP14, PLAC8, CIMAP1B, SAA2, CKB, APOO, IFI27, KIF9, CIB1
Column: ppat.1009292.s004.xlsx-Mock-Unnamed_1

Genes (33): ATP6V1F, LYPD3, AQP3, GPX2, S100A8, SDC1, FABP5, PRKAG2, SPINK5, SFN, GLTP, KRT5, SERPINB13, S100A14, KRT18, PHLDA3, S100A2, SERPINB1, LGALS7B, CSTA, SPRR1B, SPRR1A, IL1RN, SH3BGRL3, MAOA, KRT16, LAD1, S100A16, CLCA4, KRT7, LGALS7, TIMP1, LY6D
Column: ppat.1009292.s004.xlsx-Mock-Unnamed_2

Genes (29): UCP2, CXCL8, TMEM45A, PRSS23, SCGB3A1, STEAP4, CREB3L1, SLPI, MUC5B, H2AJ, NQO1, VMO1, PI3, RARRES1, LXN, LYPD2, CEACAM6, CXCL1, CTSC, HLA-DMB, SCGB1A1, MSMB, PSCA, ZG16B, CPD, SLC4A4, CP, PIGR, ALDH1A3
Column: ppat.1009292.s004.xlsx-Mock-Unnamed_3

Genes (204): CCDC181, DPCD, PPIL6, CALM1, CIMIP1, PRDX5, DRC1, NQO1, POLR2I, HSP90AA1, TPPP3, ANKRD37, IFT46, VCF2, DNAI7, DRC2, MORN5, DALRD3, SMYD2, ENDOG, RSPH1, ARLN, TPPP, VIM, CETN2, PLAAT2, ODAD4, PRKAR1A, DNAAF6, ALDH3A1, IFT22, B9D1, CFAP276, CIB1, CD59, PLAAT3, RUVBL2, LIAT1, EFHC2, DNAL4, SAA2, FAM229B, CKB, B3GNT7, CCNO, SKIC8, UGDH, LRWD1, SPA17, CIMIP2B, PLAC8, TUBB4B, DNAAF11, CTXN1, EFCAB10, DNAJB2, RSPH4A, GET1, ZNHIT2, CST6, AZIN1, DAW1, GPR162, IGFBP7, IFI27, AGR3, C11orf97, CIBAR2, SNTN, DYNLT1, ALDH3B1, SMIM22, MAPRE3, APOO, TSPAN1, PAIP2, PITPNM1, CSTPP1, TMEM107, CENPM, STOML3, ATF3, CYP4B1, PIH1D2, UFC1, YWHAH, LRRC73, DMKN, RUVBL1, STMND1, RRAD, SPAG16, ARL3, FAM81B, PACRG, PTGES3, CIMAP3, LAYN, HSPBP1, PRDX1, CFAP95, RPA3, TMEM231, ENKUR, IFT57, ROPN1L, CIMAP1B, CHORDC1, DNAI4, SSB, TCTN1, C12orf75, FBXW9, PPP1R7, GPX4, VRK3, CYB561A3, SLFN11, VWA3B, CFAP251, CFAP90, FUZ, LRRC34, EZR, FXYD3, NME5, CCDC170, PSCA, KIF19, HOATZ, RHPN2, DNAAF3, MYCBP, MTSS2, ECRG4, AHSA1, DYNLT4, CFAP144, KIF9, CAST, FAM216B, ANKRD66, SOD1, LAP3, MATCAP2, AKAP14, SPAG6, ZDHHC1, CCDC74B, TSPAN19, NAT14, MLF1, MORN2, WDR38, LRRC10B, DYNLRB2, TMEM190, WDR54, HMGN3, STYXL1, UCP2, DYNLL1, LRRC46, IK, NME7, IQCK, LRRC23, ZMYND12, TEKT1, CYSTM1, PSENEN, DNPH1, FAM174A, SDHC, CCDC60, H2AJ, DYNLT2B, SRI, CAPSL, TUBA4B, ODAD2, IFT43, CARS1, IQCE, TSTD1, DYNC2LI1, TUBA1A, HIPK1, DRC9, PIERCE1, CRIP1, ARHGAP39, RIIAD1, INSIG1, SPMIP6, CTSS, GADD45B, FOXJ1, CAPS, PLEKHB1, ULK4, C5orf15, CCDC33, MGMT
Column: ppat.1009292.s004.xlsx-Mock-Unnamed_4

Genes (114): SRI, DNAI4, IK, FAM229B, CFAP251, CAPSL, ENKUR, TUBA1A, UFC1, CST6, DRC9, CALM1, WDR54, TUBB4B, VWA3B, CIMAP3, DRC1, TSPAN19, ENDOG, IGFBP7, SMIM22, LRRC23, CTXN1, CTSS, AKAP14, CCDC170, MLF1, ARLN, TEKT1, DMKN, CETN2, PIGR, BASP1, CAPS, PLAC8, SCGB1A1, HIPK1, WDR38, PPIL6, VCF2, CKB, SPMIP6, PSENEN, PIERCE1, CYP4B1, ALDH3B1, DNPH1, MORN2, CFAP276, CD59, SPAG6, PRKAR1A, PRDX5, ROPN1L, LIAT1, HOATZ, NQO1, POLR2I, TPPP3, TSTD1, DRC2, HMGN3, LYPD2, SPA17, SNTN, LRRC46, TUBA4B, RSPH1, CFAP95, STOML3, DYNLL1, MSMB, CFAP144, KIF9, FAM174A, ECRG4, PSCA, FAM81B, FAM216B, CARS1, EFCAB10, DYNLT2B, EZR, RSPH4A, NME5, CYSTM1, STMND1, UCP2, SCGB3A1, CIMAP1B, C11orf97, CRIP1, DYNLT1, CIMIP1, CFAP90, SAA2, CEACAM6, CIB1, CCDC33, IFT57, CIBAR2, DNAAF11, AGR3, TMEM190, MORN5, C12orf75, RRAD, SPAG16, TSPAN1, DPCD, IFT22, LRRC10B, DYNLRB2, TMEM231
Column: ppat.1009292.s004.xlsx-24_hpi-24_hpi

Genes (58): DSG3, TP63, IL20RB, FABP5, TNS4, WNT10A, ACKR3, SPINK5, SERPINB13, FAT2, CLDN1, FBLN1, SH3BGRL3, CCND2, TUBB6, ATP1B3, GPC1, LGALS7, CD109, HSPB1, LOXL4, COL17A1, KRT14, PLP2, PHLDA3, GPX2, HSPD1, S100A10, HOMER3, MYC, S100A2, IGFBP6, FGFBP1, SOX15, SFN, SERPINB2, YBX1, PKP1, KRT5, LGALS7B, TIMP1, CSTA, AHCY, BMP7, ITGA6, GM2A, CLMB, TOMM20, CAV1, SERPINB5, S100A14, ANXA4, DSC3, KRT17, GPNMB, RASSF6, KRT6A, KRT15
Column: ppat.1009292.s004.xlsx-24_hpi-Unnamed_1

Genes (20): KRT7, ID4, KRT18, CPD, PRSS23, APLP2, SCGB3A1, TMSB4X, ID3, SLC4A4, ALDH1A3, CEACAM6, SLC26A2, XBP1, CFTR, CREB3L1, VMO1, CP, CTSC, SLPI
Column: ppat.1009292.s004.xlsx-24_hpi-Unnamed_2

Genes (36): S100A2, LAD1, MT1X, SPRR1B, SERPINB5, CLCA4, LYPD3, DAPL1, LGALS7, CLCA2, TRIM7, KRT5, KRT4, FABP5, SH3BGRL3, SDC1, PKP1, SPINK5, KRT13, S100A8, FAT2, KRT17, HSPB1, SERPINB1, AQP3, LY6D, KRT6A, GLTP, S100A14, ATP1B3, SFN, LGALS7B, SERPINB13, S100A16, CSTA, GPX2
Column: ppat.1009292.s004.xlsx-24_hpi-Unnamed_3

Genes (220): LRRC23, DNAI7, DYNLL1, ENPP5, CSTPP1, VWA3B, SMYD2, MAPRE3, HSP90AA1, TEKT1, GPX4, SPMIP6, EFCAB10, CCDC181, UCP2, CAPSL, SLAIN2, CIMAP1B, PRKAR1A, TCTN1, AMZ2, LRWD1, KIF9, DRC2, HOATZ, DMKN, NQO1, IQCK, CKB, ULK4, PAIP2, CIMIP1, IGFBP7, RSPH4A, CIMAP3, PSCA, PLAAT2, CFAP141, SRI, SNTN, C11orf97, RIIAD1, UGDH, ODAD4, CCDC60, STOML3, TSPAN19, NME7, ODAD2, DNAAF11, FUZ, PIERCE1, AHSA1, CIB1, KCNRG, PACRG, RBKS, KCNE1, PITPNM1, TUBA1A, MORN2, ANKRD65, C2orf81, LIAT1, APOO, ZNHIT2, DNPH1, FBXW9, AZIN1, PRDX5, DAW1, HMGN3, ALDH3B1, STMND1, IFT22, CCDC170, CBY1, DYNLT2B, ERICH5, DYNLT1, JOSD2, FBXO15, ARHGAP39, CCDC74B, DYNC2LI1, ZMYND12, BTBD3, ARLN, POLR2I, B9D2, RUVBL2, DPCD, ARL3, CFAP251, MGMT, SDHC, CETN2, DRC9, IFT46, CFAP144, DRC1, RRAD, CYSTM1, WDR54, SMIM22, FAM216B, LXN, CIMIP2B, CST6, CYP4B1, FAM81B, IQCE, VRK3, CAPS, APOBEC4, CCL15, DNAAF6, TPPP3, SCGB2A1, DNAAF8, EZR, DNAAF3, CAST, CYB561A3, NME5, ALDH3A1, DYNLT4, PLAAT3, RSPH1, CALM1, TMEM254, DALRD3, ZNF688, B9D1, CIBAR2, CTXN1, TPPP, TSPAN1, PPP1R14C, STYXL1, LRRC10B, CTSS, IFT57, PPIL6, CRIP1, ISCA2, EFHC2, ZDHHC1, H1-2, UNC119B, NHLRC4, RUVBL1, H2AJ, HS3ST6, LRRC45, PPP1R7, UFC1, CFAP95, DNAI4, KLHDC9, ROPN1L, VCF2, TSTD1, SPAG6, HBB, MLF1, TUBB4B, PIH1D2, CARS1, KIF19, PNMA1, C5orf15, WDR38, IFI27, AKAP14, PSENEN, EBNA1BP2, BASP1, ENKUR, SSB, SPAG16, C12orf75, TUBA4B, CFAP90, SPA17, ANKRD37, HSPBP1, CD59, AGR3, ANKRD66, ENDOG, SOD1, GPR162, TMEM190, LRRC34, MYCBP, CCDC33, IFT43, FAM229B, HIPK1, FAM174A, ECRG4, PLEKHB1, GET1, STX2, LRRC73, TMEM107, RHPN2, LAP3, RRAGA, MORN5, DYNLRB2, PLAC8, LRRC46, IK, IFT52, RPA3, CFAP276, TMEM231, B3GNT7
Column: ppat.1009292.s004.xlsx-24_hpi-Unnamed_4

Genes (39): KRT7, IFITM3, HLA-DRB1, MSMB, CPD, LYPD2, BPIFA2, HLA-DMA, SCGB1A1, SEC11C, SLC4A4, ZG16B, STEAP4, XBP1, TGM2, PRSS23, TMEM45A, MUC5B, VMO1, SCGB3A1, CD74, HLA-DRA, CEACAM6, SHISA2, CXCL6, CTSC, SLPI, HLA-DPA1, RARRES1, PLK2, SLC12A2, PI3, GOLM1, PIGR, CP, C3, CAPN13, IGFBP5, GABRP
Column: ppat.1009292.s004.xlsx-24_hpi-Unnamed_5

Genes (31): ANXA1, KRT7, C3, PPARGC1A, BCL2, PRKAG2, CXCL2, SLC4A4, DUSP6, CXCL1, CAPN13, ODC1, PLK2, KDM6B, SLC6A14, SOX4, PRSS23, HLA-DPB1, CXCL6, SLC34A2, STEAP4, H3-3B, MUC5B, XBP1, JADE1, IL1R1, CXCL8, KYNU, FOXP1, NEDD4L, MAFF
Column: ppat.1009292.s004.xlsx-24_hpi-Unnamed_6

Genes (171): CFTR, HDAC2, TFPI, PDE1C, RRM2B, CGNL1, BIK, ANK2, RCAN2, LFNG, AKR1B1, H1-0, SCARB2, BCL2, PLCB4, KLC1, MAF, MRPS26, GNA11, BMF, FAM43A, SKAP2, ATP7A, ATP1A1, JADE1, ZDHHC3, ATP6V1A, SULT1C2, RARRES2, PPP1R14B, ST14, TRIM8, GPRC5B, RALA, NCALD, RNF34, TPM1, CELF2, STAC2, H3-3B, MPC1, MYO6, RASSF6, APP, TPD52, APLP2, ZNF704, KRT7, TBC1D4, ARL4A, SEC11C, ATP6V1F, IRAG2, AMACR, KLHL23, TBC1D1, TBC1D14, ACSL1, OSBPL1A, VBP1, FRYL, HOMER3, IQGAP2, NEDD4L, NEURL1, COX5B, SNTB1, YTHDC1, RFK, FOXP1, SOX4, KRT8, GABARAPL1, JAM3, TWSG1, NCKAP5, VEGFB, TGFBR2, IGFBP5, SLC29A1, SLC35F3, ATP6V1C2, SP110, GYG1, ATP6V0A4, NREP, TMEM61, TFCP2L1, WDR1, CLCNKA, SLC12A2, PRKAG2, ASCL3, ATL2, AKAP7, HEPACAM2, SORL1, TMPRSS13, AKIP1, SH3BP4, STAP1, RPS6KC1, PSEN2, SLC2A12, AKIRIN1, USP53, TBC1D9, KCNH1, BSND, UST, ANKRD9, MAN2A1, CDA, HES6, PHB1, IRF2BPL, SDC2, NUDT16L1, CNN3, TUBB2B, TMEM51, LTBP2, SCNN1B, SMOC1, ATP6V0B, AIFM1, MRPL34, VGLL4, KRT18, SUCLG1, POSTN, COX7B, HILPDA, KCNMA1, EFHD1, SEMA3C, ANXA1, TMSB4X, MGAT5, SIRT2, CHST15, SC5D, MIMS2, ANXA4, PTK2, IGF1, FXYD6, GADD45G, LIMA1, IMPA2, REPIN1, PLCG2, FOXI1, PLEKHF2, DDAH2, DMRT2, PSD3, KIDINS220, ATP6V0D2, ARL6IP5, CLCNKB, GOLM1, TMTC3, CD9, COXFA4, ITPR2, PPP1R12B, THBS1, INPP5B, DHRS7, EPCAM
Column: ppat.1009292.s004.xlsx-24_hpi-Unnamed_7

Genes (46): GM2A, LOXL4, PHLDA3, LGALS7B, KRT15, S100A14, RASSF6, AHCY, S100A2, FBLN1, FABP5, KRT6A, KRT5, FAT2, TOMM20, HSPD1, ATP1B3, GPC1, GPNMB, CD109, CAV1, KRT14, CCND2, LGALS7, MYC, SFN, WNT10A, SERPINB13, KRT17, DSC3, S100A10, ITGA6, CLDN1, FGFBP1, SOX15, SERPINB5, COL17A1, PKP1, PLP2, GPX2, HSPB1, TP63, IGFBP6, TNS4, IL20RB, DSG3
Column: ppat.1009292.s004.xlsx-24hpi_remdesivir-24_hpi_remdesivir

Genes (26): SPINK5, SERPINB1, CSTA, HSPB1, S100A2, SPRR1B, LGALS7, AQP3, GLTP, CLCA4, KRT18, KRT4, DAPL1, KRT7, GPX2, LY6D, S100A16, COX5B, KRT8, CLCA2, S100A8, TMSB4X, LAD1, SDC1, FABP5, LGALS7B
Column: ppat.1009292.s004.xlsx-24hpi_remdesivir-Unnamed_1

Genes (146): DYNLL1, CALM1, CIBAR2, FAM216B, CIMIP2B, IGFBP7, ENKUR, NME5, SPAG6, PLEKHB1, CKB, TSTD1, PRKAR1A, DNAI4, PRDX5, IFT22, TMEM107, FAM174A, CYSTM1, CYP4B1, AKAP14, LRRC23, TSPAN1, B9D1, PLAC8, PPP1R7, PLAAT3, LRRC10B, ZDHHC1, IFI27, TUBB4B, DMKN, RSPH4A, SPA17, EFCAB10, HOATZ, CTXN1, C11orf97, WDR38, TSPAN19, IFT43, CFAP144, AZIN1, FAM229B, LRRC46, ECRG4, ROPN1L, IK, CST6, CRIP1, RSPH1, SPMIP6, TMEM190, ODAD2, CTSS, CIMAP3, TEKT1, ANKRD37, CIB1, GPR162, ARL3, MORN5, PIERCE1, TCTN1, DNAI7, GET1, C12orf75, MLF1, CFAP90, RHPN2, RPA3, CFAP95, DYNLT2B, UCP2, HMGN3, DRC9, HIPK1, STMND1, MORN2, ANKRD66, CD164, BASP1, UFC1, CIMIP1, ALDH3B1, EZR, DRC1, CAPS, VCF2, CD59, DRC2, SSB, PACRG, TUBA4B, STOML3, VWA3B, IQCK, PSCA, UGDH, PPIL6, RUVBL2, LIAT1, ERICH5, SRI, SHISA2, RRAD, POLR2I, DNAAF3, WDR54, NQO1, CETN2, TMEM231, RIIAD1, SPAG16, H2AJ, CFAP276, GNA11, HSP90AA1, SMIM22, FAM81B, AGR3, CAPSL, DYNLT1, IGFBP5, CCDC170, TPPP3, SOD1, DNAAF11, ARLN, CIMAP1B, KIF9, PIH1D2, RUVBL1, MYCBP, IFT57, CARS1, CCDC33, DPCD, TUBA1A, ENDOG, SAA2, BPIFA2, DNPH1, PSENEN, DYNLRB2, SNTN
Column: ppat.1009292.s004.xlsx-24hpi_remdesivir-Unnamed_2

Genes (163): GOLM1, DRC9, C11orf97, UFC1, HIPK1, CP, TUBA1A, CIMAP1B, AGR3, TPPP3, MUC5B, CD74, TGM2, ROPN1L, IGFBP5, STOML3, SCGB1A1, GNA11, MORN5, EZR, UGDH, PIGR, CFAP251, DNAI7, ALDH3B1, CIMAP3, CEACAM6, IGFBP7, TCTN1, LIAT1, GET1, ENKUR, DPCD, SCGB3A1, CARS1, MLF1, ECRG4, SLC34A2, CCDC170, FBXO15, TUBA4B, VCF2, MORN2, BASP1, TSPAN19, SPA17, DNAAF3, CLCN3, IFT22, CFAP95, CAST, DNAAF11, ANKRD66, STX2, SPMIP6, HMGN3, CAPS, DYNLT2B, C5orf15, CD59, WDR54, PPP1R7, PIERCE1, CAPSL, ODAD4, CYP4B1, SPAG6, SMIM22, CCDC33, PRDX5, DMKN, UNC119B, IFT57, MSMB, FAM174A, TEKT1, IQCE, CIMIP2B, KIF9, HSPBP1, NME5, PPIL6, EFHC2, XBP1, CKB, C12orf75, FAM216B, SLAIN2, SMYD2, CTSS, PRKAR1A, TMEM231, AZIN1, PLAC8, TMEM107, PLEKHB1, LRRC23, STMND1, LRRC10B, ZDHHC1, CTXN1, H2AJ, CIB1, B9D1, CIMIP1, DYNLRB2, CALM1, ENDOG, RSPH1, NQO1, WDR38, RSPH4A, CRIP1, EFCAB10, HOATZ, DYNLT1, RARRES1, CFAP276, CETN2, LRRC46, CD164, PACRG, IK, TSPAN1, CPD, DYNLT4, CAPN13, RRM2B, PRSS23, TMEM190, TUBB4B, SLC26A2, SPAG16, RRAD, VWA3B, RUVBL1, SLC4A4, GPR162, ODAD2, SLPI, SNTN, CFAP144, LRRC34, DNAI4, CYSTM1, DNPH1, CFAP90, DRC1, PSCA, FAM229B, UCP2, FAM81B, B3GNT7, PPP1R14C, DRC2, MYCBP, DYNLL1, CIBAR2, IQCK, FOXP1, PSENEN, POLR2I, RHPN2
Column: ppat.1009292.s004.xlsx-24hpi_remdesivir-Unnamed_3

Genes (51): PRSS23, HLA-DPB1, HLA-DQA1, SLC12A2, KRT18, CXCL8, HLA-DRB1, SLC34A2, ZG16B, CP, GOLM1, SEC11C, TGM2, CTSC, CAPN13, CEACAM6, PIGR, GABRP, CXCL1, VMO1, SLPI, SCGB1A1, EPCAM, HLA-DMA, PI3, IGFBP5, C3, CFTR, SCGB3A1, SHISA2, KRT7, FAM114A1, IFITM3, HLA-DRA, LYPD2, PLK2, SLC6A14, CPD, TMEM45A, BPIFA2, IL1R1, STEAP4, SLC4A4, MSMB, RARRES1, MUC5B, CD74, HLA-DPA1, XBP1, CXCL6, HLA-DRB5
Column: ppat.1009292.s004.xlsx-24hpi_remdesivir-Unnamed_4

Genes (232): PLAAT4, PRDX1, EZR, SMIM22, TMEM254, ANKRD65, CETN2, UNC119B, DAW1, CTXN1, PLAAT3, CYSTM1, DYNC2LI1, CALM1, SOD1, HLA-DPA1, MORN2, C2orf81, ZMYND12, C11orf97, AZIN1, H2AJ, PIH1D2, CCDC60, PRDX5, IQCE, IQCH, LXN, CST6, DNAI7, PLAAT2, KCNRG, CAPSL, SPA17, CD59, ODAD4, HBB, HLA-DRB1, RHPN2, ENDOG, TMEM190, DRC1, CIB1, ARLN, TMEM231, RIIAD1, STYXL1, PAIP2, LRRC73, WDR54, ISCA2, JOSD2, RPA3, RRAD, TCTN1, DNAAF3, ECRG4, EFHC2, CFAP251, UFC1, DNAI4, ENPP5, STOML3, HLA-DRA, HSPBP1, KIF19, SNTN, DNAL4, TUBA4B, SPAG16, SDHC, RSPH1, TUBA1A, ODAD2, HSP90AA1, DRC9, NHLRC4, CCDC74B, CCDC181, LRRC34, LRRC46, CFAP141, DYNLRB2, WDR38, H1-2, SRI, ANKRD37, STX2, DALRD3, GPX4, MGMT, HLA-DRB5, CFAP144, APOBEC4, KLHDC9, IFT43, DMKN, PPP1R7, IFT46, DYNLT1, PIERCE1, CIMAP3, CSTPP1, HOATZ, TSTD1, BASP1, MLF1, B9D2, B9D1, VCF2, CAST, GPR162, DNPH1, ALDH3B1, ERICH5, C5orf15, PNMA1, APOO, PLEKHB1, DNAAF6, CIMIP1, MYCBP, IFT57, MTSS2, FXYD3, IK, LIAT1, MAPRE3, CAPS, PSCA, FUZ, PSENEN, FBXO15, FBXW9, ZNF688, POLR2I, SLAIN2, VRK3, DYNLT4, CIMAP1B, EFCAB10, TSPAN1, IFT52, HIPK1, RRAGA, DRC2, DYNLL1, CCDC33, ERICH2, CARS1, DYNLT2B, DNAAF11, TOMM34, TPPP3, NME7, ZNHIT2, LRRC10B, CKB, ARHGAP39, TSPAN19, TUBB4B, TEKT1, VWA3B, AMZ2, SLC34A2, C12orf75, ALDH3A1, DPCD, SMYD2, FAM81B, PITPNM1, CBY1, STMND1, UCP2, CYB561A3, SPAG6, HMGN3, KCNE1, ANKRD66, AGR3, LRRC23, FAM174A, IFT22, RSPH4A, CTSS, ENKUR, SCGB2A1, AKAP14, GET1, RBKS, FAM229B, PPIL6, CCDC170, SPMIP6, ULK4, CFAP276, SSB, CYP4B1, ZDHHC1, B3GNT7, CIBAR2, NQO1, CIMIP2B, KIF9, UGDH, MORN5, PRKAR1A, LRWD1, TMEM107, AHSA1, CD74, PLAC8, RUVBL2, CCL15, CFAP95, PACRG, IFI27, ROPN1L, LAP3, PPP1R14C, IGFBP7, IQCK, EBNA1BP2, CRIP1, ARL3, SAA2, FAM216B, RUVBL1, CFAP90, HS3ST6, RTP4, NME5
Column: ppat.1009292.s004.xlsx-24hpi_remdesivir-Unnamed_5

Genes (23): RASSF6, SORL1, ANXA1, SOX4, POU2F3, HOMER3, ACADSB, TUBB2B, FMNL2, IRAG2, HES6, PPP1R14B, RAPGEF5, NREP, INPP5B, CRYM, SKAP2, LFNG, KDM6B, ACSL4, ANXA4, FRAT2, NAV1
Column: ppat.1009292.s004.xlsx-24hpi_remdesivir-Unnamed_6

Genes (43): ZG16B, SERPINB1, PLK2, CP, SLC26A2, SCGB1A1, RARRES1, LGALS9, TMEM45A, CEACAM6, CXCL8, MUC5B, SCGB3A1, MSMB, AQP3, PRSS23, SLPI, PLAAT4, IFITM1, S100A16, SLC4A4, VMO1, IFITM3, MT1X, SDC1, CAPN13, PIGR, C3, CPD, HLA-DRA, HLA-A, LYPD2, STEAP4, CREB3L1, XBP1, CLCA2, SLC6A14, CTSC, TGM2, GABRP, ALDH1A3, PI3, CD74
Column: ppat.1009292.s004.xlsx-48hpi-48_hpi

Genes (58): ANXA8, HSPB1, S100A10, GM2A, TUBB6, SH3BGRL3, LGALS7B, CLMB, HOMER3, S100A14, TNS4, SERPINB5, IL20RB, IFI27L2, TIMP1, COL17A1, IGFBP6, AHCY, MYC, S100A2, CSTA, KRT17, CAV1, FBLN1, GPC1, PHLDA3, PKP1, FAT2, PPP1R14B, YBX1, KRT6A, GPNMB, KRT14, FGFBP1, KRT5, GPX2, LOXL4, SFN, KRT15, SOX15, DSC3, HSPD1, LGALS7, TP63, PLP2, ATP1B3, ACKR3, WNT10A, RASSF6, ANXA4, TOMM20, FABP5, ZYX, CLDN1, ITGA6, SPINK5, DSG3, CD109
Column: ppat.1009292.s004.xlsx-48hpi-Unnamed_1

Paper: PMC7872261 (part 1 of 3)
